Paper: PMC6816574
Gene lists read by software from the paper's tables and supplementary files (Rummagene). Names were converted to human gene symbols, whatever the organism studied; row order is not kept.

Column: pone.0224097.s003.docx-0-Gene
Caption: and NRG sample sets (Fig 3). Of these 59 combined pathogenic mutations (listed in **S3 Table**)  The 59 trackable pathogenic variants (47 in RG, 9 in NRG and 3 excluded) and their distribution in the patients in this study.(DOCX)  Click here for additional data file
Genes (15): IDH2, ASXL1, SRSF2, KRAS, TP53, NPM1, DNMT3A, SF3B1, WT1, NRAS, U2AF1, IDH1, RUNX1, FLT3, JAK2

Column: pone.0224097.s002.docx-0-Gene
Caption: found in the NRG samples at or above the desired cut-off of 0.1% VAF (**S2 Table**)  NRG samples at a well–engrafted time points MRD negative.(DOCX)  Click here for additional data file
Genes (7): NRAS, SF3B1, TP53, NPM1, FLT3, DNMT3A, SRSF2
